Paper: PMC13802947
Source: Rummagene, which extracts columns of genes from supplementary tables. Genes are given as human symbols even where the study used another organism, and not in the table's order.

Column: v1.xml-Table_4-Feature
Genes (6): ARIH1 ZNF33A CHRNA1 MCTP1 VCL CCNH

Column: v1.xml-Table_5-Feature
Genes (6): ARIH1 CCNT2 VCL PCSK1N PIK3C2A TOPBP1
